Paper: PMC6522738
Gene lists read by software from the paper's tables and supplementary files (Rummagene). Names were converted to human gene symbols, whatever the organism studied; row order is not kept.

Column: bsr-39-bsr20181641.nxml--Gene
Caption: in gynecological diseases. The current reports of circRNAs in gynecological diseases are summarized in (**Table 1**)  circRNAs that were reported to be associated with gynecological diseaseEGFRChr28HMGCS1IARSHIPK3 (exons 2)–C3CKS2G0S2SCN3BENTPD1C1orf116PABPN1RNF121CDK14
Genes (12): CDK14, G0S2, IARS1, C3, CKS2, PABPN1, C1orf116, EGFR, ENTPD1, RNF121, HMGCS1, SCN3B
